Paper: PMC12506452
Source: Rummagene, which extracts columns of genes from supplementary tables. Genes are given as human symbols even where the study used another organism, and not in the table's order.

Column: jitc-13-10-s001.docx-0-DEGREE
Genes (10): ERBB3, ETS1, FGF7, FLT1, KAT2B, NCOA2, NR3C1, NRP1, RASGRP1, VEGFD

Column: jitc-13-10-s001.docx-0-MCC; jitc-13-10-s001.docx-0-EPC; jitc-13-10-s001.docx-0-Clloseness
Genes (10): ERBB3, ETS1, FGF7, FLT1, KAT2B, NCOA2, NR3C1, NRP1, RUNX2, VEGFD

Column: jitc-13-10-s001.docx-0-DMNC
Genes (10): CACNA2D2, ERBB3, ETS1, FLT1, NCOA2, NR3C1, NRP1, RASGRP1, RASGRP3, RUNX2

Column: jitc-13-10-s001.docx-0-MNC
Genes (10): CACNA2D2, ERBB3, ETS1, FLT1, KAT2B, NCOA2, NR3C1, NRP1, RASGRP1, RUNX2

Column: jitc-13-10-s001.docx-0-BottleNeck
Genes (10): ERBB3, ETS1, FGF7, FLT1, GABBR1, KAT2B, NCOA2, NR3C1, RGS4, RUNX2

Column: jitc-13-10-s001.docx-0-Radiality
Genes (10): ERBB3, ETS1, FGF7, FLT1, GAB1, KAT2B, NR3C1, NRP1, RUNX2, VEGFD

Column: jitc-13-10-s001.docx-0-Clustering_Coefficient
Genes (10): CACNA2D2, FGF7, FLT1, GAB1, NCOA2, NR3C1, RASGRP1, RASGRP3, RUNX2, WWTR1

Column: jitc-13-10-s001.docx-4-Gene_name
Genes (23): B2M, CD200, CD274, CD276, CD47, CD80, CD86, CXCL1, CXCL10, G6PD, HLA-A, HLA-B, HLA-C, MAPK8, MGAT1, OGT, PDCD1LG2, SIGLEC15, STAT1, TAP1, TAP2, TAPBP, VTCN1
